Gene lists read by software from the paper's tables and supplementary files (Rummagene). Names were converted to human gene symbols, whatever the organism studied; row order is not kept.

Genes (16): GBA1, KAT2A, ALDH1A1, FEN1, KIF11, TP53, XIAP, ACHE, IDH1, COMT, PKM, PPARG, ADRB2, OPRK1, VDR, MAPK1
Column: 41598_2024_Article_71699.nxml-Table_1-Target_protein; 41598_2024_71699_MOESM1_ESM.pdf-0-Unnamed_0

Paper: PMC11377811
